Paper: PMC10682699
Gene lists read by software from the paper's tables and supplementary files (Rummagene). Names were converted to human gene symbols, whatever the organism studied; row order is not kept.

Column: v1.xml-Table_1-Gene_names
Genes (19): PREX1, ANKRD16, SEH1L, YTHDF2, STIP1, FKBP5, KLC2, HSPH1, DLST, DUSP1, SCLT1, HSPA4L, RCL1, HSPA1L, LIN7C, MKS1, TGFBRAP1, GLMN, HSPA4
